Source: Rummagene, which extracts columns of genes from supplementary tables. Genes are given as human symbols even where the study used another organism, and not in the table's order.

Genes (12): CD28 CD4 E2F1 FOXO4 GNAQ MAP3K5 PAK2 PIK3CD PLCG1 PRKCA SERPINE1 TIAM1
Column: CTM2-13-e1295-s001.docx-5-Gene
Caption: late‐stage NONFH group = 14 with strict primary disease of steroid inclusion criteria (Table **S1**)  Supporting Information  Click here for additional data file

Genes (36): ACTN4 AURKA BCL6 BIRC2 BIRC5 CASP8 CEBPA CHEK1 CSNK1D ETS1 GATA3 GNG2 HDAC4 HMOX1 ICAM1 IQGAP1 ITGAM MAPK12 PDGFRB PIK3CB PLK1 POLR2A PSEN1 RAC1 RACGAP1 RBPJ RHOA SELL STAT6 STK11 TCF7L2 TRAF6 TUBA1A VCL XIAP YWHAZ
Column: CTM2-13-e1295-s001.docx-6-Gene
Caption: late‐stage NONFH group = 14 with strict primary disease of steroid inclusion criteria (Table **S1**)  Supporting Information  Click here for additional data file

Genes (15): AGT APP CXCR4 ERBB2 HLA-A IRF2 IRF5 IRF7 LPAR1 NFKB1 RHOB RIPK1 SLC2A4 STAT1 STAT2
Column: CTM2-13-e1295-s001.docx-7-Gene
Caption: late‐stage NONFH group = 14 with strict primary disease of steroid inclusion criteria (Table **S1**)  Supporting Information  Click here for additional data file

Genes (25): ACTN4 AGT CD28 CD4 CSNK1D CXCR4 ERBB2 HDAC4 IQGAP1 LPAR1 PAK2 PIK3CB PIK3CD PLCG1 PRKCA PSEN1 RAC1 STAT1 STAT2 STK11 TRAF6 TUBA1A VCL XIAP YWHAZ
Column: CTM2-13-e1295-s001.docx-8-Gene
Caption: late‐stage NONFH group = 14 with strict primary disease of steroid inclusion criteria (Table **S1**)  Supporting Information  Click here for additional data file

Genes (23): ACTN4 AGT CD28 CD4 CSNK1D CXCR4 ERBB2 IQGAP1 LPAR1 PAK2 PIK3CD PLCG1 PRKCA PSEN1 RAC1 STAT1 STAT2 STK11 TRAF6 TUBA1A VCL XIAP YWHAZ
Column: CTM2-13-e1295-s001.docx-9-Gene
Caption: late‐stage NONFH group = 14 with strict primary disease of steroid inclusion criteria (Table **S1**)  Supporting Information  Click here for additional data file

Paper: PMC10265435
